Paper: PMC10754950
Gene lists read by software from the paper's tables and supplementary files (Rummagene). Names were converted to human gene symbols, whatever the organism studied; row order is not kept.

Column: 41598_2023_50365_MOESM2_ESM.xlsx-Table_S1_-_cell_staining-Unnamed_1; 41598_2023_50365_MOESM2_ESM.xlsx-Table_S2_-_virus_with_iso_subtr-Unnamed_1; 41598_2023_50365_MOESM2_ESM.xlsx-Table_S3_-_virus_w_out_iso_subt-Unnamed_1
Caption: since viruses from this cell type have been used previously to study virion-incorporated host proteins**1**  Supplementary Tables
Genes (262): ABCB1, ABCG2, ACE, ACKR3, ALCAM, ALPL, ANPEP, APCDD1, ATP1B3, B3GAT1, BSG, BST2, BTLA, C5AR1, CCR1, CCR10, CCR2, CCR3, CCR4, CCR5, CCR6, CCR7, CCRL2, CD109, CD14, CD151, CD160, CD163, CD164, CD180, CD19, CD1A, CD1B, CD1C, CD2, CD200, CD200R1, CD207, CD209, CD22, CD226, CD24, CD244, CD27, CD274, CD276, CD28, CD300C, CD33, CD34, CD36, CD38, CD4, CD40, CD40LG, CD44, CD46, CD47, CD48, CD5, CD52, CD55, CD58, CD59, CD6, CD63, CD69, CD7, CD70, CD74, CD79B, CD80, CD81, CD82, CD83, CD84, CD86, CD8A, CD9, CD93, CD96, CD99, CDCP1, CDH1, CDH2, CDH5, CLEC10A, CLEC12A, CLEC4A, CLEC4C, CLEC4D, CLEC7A, CLEC9A, CR1, CR2, CRLF2, CRTAM, CSF1R, CSF2RA, CSF2RB, CSF3R, CTLA4, CXCL16, CXCR1, CXCR3, CXCR4, CXCR5, CXCR6, DLL1, DPP4, EGFR, ENTPD1, ERBB2, F3, FAS, FASLG, FCAR, FCER2, FCGR1A, FGFR4, FLT3, FLT4, FOLH1, FPR3, FUT4, FZD4, GP1BA, GPR19, GPR83, HAVCR1, HAVCR2, HLA-E, ICAM1, ICAM2, ICAM3, ICOS, ICOSLG, IFNGR1, IFNLR1, IGF1R, IL10RA, IL15RA, IL17RA, IL18R1, IL21R, IL2RB, IL2RG, IL3RA, IL4R, IL6R, IL6ST, IL7R, IL9R, INSR, ITGA2, ITGA2B, ITGA3, ITGA4, ITGA5, ITGA6, ITGAE, ITGAL, ITGAM, ITGAV, ITGB1, ITGB2, ITGB3, ITGB4, KDR, KIR3DL1, KIT, KLRB1, KLRD1, KLRF1, KLRG1, KLRK1, LAG3, LAMP1, LAMP2, LILRA5, LILRB4, LY6G6D, LY9, MCAM, MERTK, MME, MRC1, MRGPRX2, MSC, MUC1, MUC13, NCAM1, NCR1, NCR2, NCR3, NECTIN1, NECTIN2, NGFR, NPC1, NRP1, NT5E, PDCD1, PDGFRA, PDGFRB, PECAM1, PGAP6, PLAUR, PRNP, PROM1, PTGDR2, PTPRC, PTPRJ, PVR, ROR1, SCARB1, SDC1, SELE, SELL, SELP, SELPLG, SEMA4D, SIGLEC1, SIGLEC5, SIGLEC7, SLAMF1, SLAMF6, SLAMF7, SLC44A1, SPN, SUSD2, TACSTD2, TEK, TFRC, THBD, THY1, TIGIT, TLR10, TLR2, TLR4, TM4SF20, TNFRSF10A, TNFRSF10B, TNFRSF10C, TNFRSF12A, TNFRSF13B, TNFRSF13C, TNFRSF17, TNFRSF18, TNFRSF1B, TNFRSF25, TNFRSF4, TNFRSF8, TNFRSF9, TNFSF11, TNFSF14, TNFSF4, TREM1, TREML2, TSPAN7, VCAM1, VTCN1, XCR1

Column: 41598_2023_50365_MOESM2_ESM.xlsx-Table_S4_-_novel_candidates-Table_S4_Virus_staining_-_proteins_present_on_3_of_4_PBMC_isolates_tested
Caption: since viruses from this cell type have been used previously to study virion-incorporated host proteins**1**  Supplementary Tables
Genes (44): ALCAM, ATP1B3, CD160, CD200, CD200R1, CD226, CD38, CD52, CD7, CD74, CD93, CD96, CD99, CDH2, CLEC10A, CLEC4D, CSF1R, CXCR1, FAS, FPR3, FZD4, GPR83, ICOS, IFNGR1, IL10RA, IL2RG, ITGA6, KLRK1, LAMP2, MME, MUC1, NECTIN1, NECTIN2, NT5E, PDGFRB, PTGDR2, SEMA4D, SLAMF7, TLR10, TLR4, TNFRSF13B, TNFRSF17, TNFRSF1B, TNFSF4

Column: 41598_2023_50365_MOESM2_ESM.xlsx-Table_S4_-_novel_candidates-Unnamed_1
Caption: since viruses from this cell type have been used previously to study virion-incorporated host proteins**1**  Supplementary Tables
Genes (30): BSG, BST2, CD2, CD274, CD276, CD44, CD47, CD48, CD5, CD55, CD58, CD59, CD6, CD63, CD81, CD82, DPP4, HLA-E, ICAM1, ICAM3, INSR, ITGA3, ITGA4, ITGB1, ITGB2, LAMP1, NPC1, PLAUR, SPN, TSPAN7
